Paper: PMC4494069
Source: Rummagene, which extracts columns of genes from supplementary tables. Genes are given as human symbols even where the study used another organism, and not in the table's order.

Column: evv076.nxml--Human_Gene
Caption: genes, supporting the I-model. We found a total of ten cases of this kind (**table 1**)  The 11 Cases in Which Each Duplicated Gene Lost or Retained One of the Ancestral MEHEs in a Concerted Manner (Splice Isoform Separation) Are Shown, Indicating Which Genes and Lineages Are AffectedCACNA1C, CACNA1DCALUCDC42CUX1FYNMARVELD3PDLIM3PGM1RNF128SLC8A3U2AF1
Genes (10): MARVELD3, FYN, U2AF1, SLC8A3, CDC42, CALU, PGM1, PDLIM3, CUX1, RNF128

Column: supp_evv076_Supplementary_table2.xlsx-All-cases_supp_table-Unnamed_2
Caption: Supplementary Data
Genes (97): SLC12A1, ABCC9, IDH3B, CLDN10, KHK, DNM2, PITPNB, GRIA2, RAB37, OPA3, SLC39A14, MACROH2A1, UBR2, TCF3, MAPK8, ASIC2, MXI1, FYN, ZFP64, UGT1A1, SLC44A5, VPS13B, SCN2A, ACTN2, CREM, GRIA3, GCNT2, GNAS, TPM3, IL1RAP, CYP4F3, SLC7A2, GNAL, KRAS, NRG1, P4HA2, U2AF1, DEFB110, UBE2D3, MTHFSD, PHKB, MARVELD3, FGFR3, CACNA1A, SCN5A, PRKCB, LAMP2, KIF21B, RAB6A, ARRDC2, PKM, COL25A1, PFN2, MAPK9, AIFM1, ACSL1, SLC41A3, ACSL6, P4HA1, DEFB119, CLDN18, MAPK14, CALU, SLC25A3, PGM1, ACOX1, MEF2A, SLC8A3, RBM4, CACNA1C, GRIA1, SLC25A24, SLC8A1, ATP8A1, RNF128, ITGA6, OGDH, STXBP1, OTOF, SCN3A, RAB28, ATE1, SNAP25, HNRNPK, MASP1, PRKG1, CACNA1D, PLPP1, CDC42, GRIA4, ACP1, EYA4, TPM2, GLRA2, ITGA3, RBFOX1, PDLIM3
